Gene lists read by software from the paper's tables and supplementary files (Rummagene). Names were converted to human gene symbols, whatever the organism studied; row order is not kept.

Genes (21): AGRN, ARF5, CTTN, EEF1G, EIF3B, EIF3D, EIF3F, HNRNPK, HNRNPU, MTHFD1, MYH9, MYL6, NAP1L1, NPM1, PPP1CA, PSMC6, PSMD2, RAB3GAP1, S100A8, S100A9, SET
Column: mmc1.pdf-0-SYMBOL; mmc8.xlsx-PRM_result-Unnamed_8; mmc11.pdf-50-SYMBOL

Genes (868): A1BG, AADAC, ABCA8, ABCC1, ABCC3, ABCD3, ABHD13, ABHD14B, ABI3BP, ACACA, ACADS, ACADVL, ACAT1, ACOT11, ACSL3, ACSL4, ADAMDEC1, ADAMTS4, ADD1, ADD3, ADGRF5, ADGRG1, ADGRG3, ADH1A, ADH1B, ADH1C, AFG3L2, AGL, AGMAT, AGPAT2, AGR3, AGRN, AKAP13, AKAP7, AKR1A1, AKR1B10, ALDH1A1, ALDH3A1, ALPI, ANAPC7, ANGPTL8, ANK2, ANK3, ANKH, ANKRD22, ANKS4B, ANO1, ANO6, ANTXR1, AOAH, AOC1, AOC3, APOBR, APOL2, APP, APPL1, ARF5, ARHGAP5, ARHGEF10L, ARPC1A, ARRDC1, ASAH1, ASL, ASPDH, ASPN, ATP11A, ATP11B, ATP1A2, ATP1B1, ATP5ME, ATP5MG, ATP5PB, ATP5PD, ATP6AP2, ATP6V0A2, ATP6V0D2, ATP7B, ATP8B1, ATRAID, AURKA, AZU1, B3GALT5, B3GALT6, B4GALNT2, BAIAP2, BCAS1, BCHE, BCKDHA, BDH1, BDH2, BIN1, BLVRB, BMP1, BPI, BYSL, C1QTNF5, C1QTNF7, C1R, C6, CA1, CA12, CA2, CA4, CA9, CADM1, CALB2, CALHM5, CALU, CAMP, CAPN5, CAPZA2, CASP14, CASP7, CAVIN2, CAVIN3, CBR1, CBR3, CC2D1B, CCAR1, CCN1, CCNY, CD163L1, CD209, CD276, CD2AP, CD55, CD82, CDA, CDC50B, CDH11, CDH3, CDHR5, CEACAM1, CEACAM5, CEACAM7, CEACAM8, CEMIP, CEMIP2, CES2, CES3, CFD, CHGA, CHI3L1, CHP2, CHPF, CHPF2, CHST13, CHST5, CILP, CKB, CKMT1A, CKMT1B, CKMT2, CLCA1, CLCA4, CLDN1, CLEC10A, CLEC3B, CLEC4M, CLIC2, CLIC5, CLINT1, CLIP2, CMA1, CMBL, CNDP2, CNN2, CNNM2, CNNM4, CNTN1, CNTNAP1, COIL, COL12A1, COL14A1, COL1A1, COL21A1, COL28A1, COL4A1, COL5A1, COL6A5, COL6A6, COMMD7, COQ7, COX4I1, COX5A, COX5B, COX6A1, COX6B1, COX6C, COX7A2L, COX7B, COX8A, COXFA4L3, CP, CPA6, CPD, CPE, CPM, CPPED1, CPT1A, CPT2, CRTAC1, CRTAP, CRYAB, CRYM, CRYZ, CSGALNACT2, CSTF1, CTTN, CUL1, CXCL12, CXCL13, CYC1, CYCS, CYP1B1, CYP2S1, CYP4F3, DAB2IP, DCPS, DDAH1, DDR1, DDX27, DDX47, DDX49, DERL1, DGLUCY, DHCR24, DHCR7, DHODH, DHRS1, DHRS11, DHX15, DHX36, DHX37, DHX9, DIP2B, DIPK2A, DLST, DMD, DNAJB12, DNAJC10, DNAJC16, DNM1, DOCK2, DOCK6, DPEP1, DSG1, DSG3, DUOX2, ECH1, ECHDC2, ECSIT, EDNRA, EEF1G, EFCAB14, EFEMP2, EHD3, EIF2AK4, EIF3A, EIF3B, EIF3D, EIF3F, EIF4A2, ELANE, ELN, EML1, EML2, ENG, ENPEP, ENPP1, ENPP3, ENPP6, ENTPD5, ENTPD6, EPDR1, EPHA2, EPHB3, EPHB4, EPHX2, ESAM, ETHE1, EXOC3L4, EXT1, EXTL2, EXTL3, FABP2, FABP4, FABP5, FAM20B, FAM3B, FANCI, FAP, FAT1, FBLN1, FCGR1A, FDFT1, FGF2, FGFR2, FGFR4, FGL2, FHL1, FKBP10, FKBP7, FKBP9, FMNL3, FN1, FN3K, FNBP1, FOLR2, FRMD8, FTL, FUCA1, FUCA2, FURIN, FUT8, FYCO1, GAL3ST2, GAL3ST4, GALNT10, GALNT18, GALNT2, GALNT6, GAP43, GARS1, GATB, GBF1, GCG, GDF15, GDPD3, GDPD5, GGCX, GK, GLA, GLB1, GLCE, GLIPR2, GLOD4, GLT8D2, GNAO1, GNE, GNG7, GNL3L, GNS, GP1BB, GPA33, GPC1, GPC6, GPD1L, GPD2, GPHN, GPNMB, GPRC5A, GPRC5C, GPT, GPX7, GPX8, GSDMD, GSDME, GSK3A, GSN, GSR, GUCA2A, GUCY1B1, GXYLT1, GZMA, GZMK, H2AC6, H3-3A, H3-3B, HAAO, HACD3, HADHB, HDHD2, HEATR1, HIGD1A, HIP1R, HLA-DOA, HM13, HMGCS2, HNRNPK, HNRNPU, HOOK1, HPGD, HPR, HSD11B1, HSD17B10, HSD17B2, HSD17B8, HSPB6, HTRA3, ICAM1, IFITM1, IFITM3, IFNGR1, IGF1R, IGFBP3, IGLL1, IKBIP, IL16, IL17REL, IL4R, IMPDH1, INHBC, INSL5, IPO5, IQGAP2, IQGAP3, ISG15, ISOC1, ITGA11, ITGA3, ITGA8, ITGAM, ITM2B, ITPR1, ITPR3, JCHAIN, KARS1, KBTBD11, KCTD14, KLC4, KPNA2, KRT14, KRT19, KRT78, KRT80, L1CAM, LAMA5, LAMB3, LAMC2, LARP7, LAS1L, LCN2, LDAF1, LDHD, LDLR, LGALS7, LGALS7B, LGI4, LIG3, LILRB5, LIMA1, LLGL2, LMOD1, LOXL2, LPAR1, LPL, LRP4, LRP5, LRPAP1, LRRC15, LRRC17, LRRC32, LRRC40, LRRC8A, LTB4R, LTBP1, LTF, LXN, LY6E, MAN2A2, MAOA, MAP2K6, MAP4K4, MASP2, MATN2, MATN3, MCEE, MCM2, MCM7, MCU, MDH1, MED23, MEF2D, MEP1A, MET, MFAP2, MFAP4, MGAM, MGAT4B, MGAT5, MINDY1, MITD1, MMP11, MMP14, MMP2, MMP7, MOGAT2, MPC1, MPEG1, MPO, MPP1, MPZ, MRC1, MRC2, MRPS35, MS4A12, MST1, MT-ATP8, MT-ND4, MT-ND6, MTARC2, MTHFD1, MTHFD1L, MTTP, MUC17, MVB12A, MXRA5, MXRA8, MYBBP1A, MYH10, MYH13, MYH9, MYL4, MYL6, MYO15B, MZB1, NAAA, NAALAD2, NAP1L1, NAT10, NCAM1, NCAPD2, NDFIP2, NDRG2, NDUFA11, NDUFA12, NDUFA13, NDUFA2, NDUFA5, NDUFA6, NDUFA8, NDUFAF7, NDUFB10, NDUFB3, NDUFB4, NDUFB6, NDUFB7, NDUFB8, NDUFB9, NDUFC2, NDUFS1, NDUFS3, NDUFS4, NDUFS5, NDUFS6, NDUFV1, NDUFV2, NDUFV3, NEBL, NECTIN2, NEGR1, NEU1, NFKB2, NHERF1, NIBAN1, NIPSNAP2, NLN, NNMT, NOC2L, NOC3L, NOC4L, NOL9, NOTCH1, NOTCH2, NOTCH3, NOTUM, NPC1, NPM1, NRBP2, NSDHL, NSUN2, NTMT1, NUMA1, NUP210, NXN, NXPE1, OAS2, OAS3, OGN, OLFM4, P2RX1, P3H1, P3H3, P3H4, P4HA1, PADI2, PAK1IP1, PAPSS2, PBLD, PCK1, PCMT1, PCSK1N, PCSK9, PCTP, PDCD4, PDGFRB, PDLIM3, PDZK1, PEF1, PES1, PIGK, PIK3R1, PKD2, PKP2, PLA2G2A, PLAU, PLCD1, PLCG1, PLCG2, PLD2, PLEK2, PLEKHA5, PLEKHA6, PLOD1, PLOD2, PLP1, PLS1, PLS3, PLXDC2, PLXNA1, POFUT1, POGLUT2, POLE, POLR2A, POMGNT1, PPIC, PPP1CA, PPP1R13L, PRAP1, PRELP, PRKACA, PRKAR2B, PRKCA, PRPF38A, PRTN3, PSMC6, PSMD2, PSME3, PSMG3, PTBP3, PTGS1, PTGS2, PTK7, PTPN6, PTPRCAP, PTPRE, PTPRJ, PUM3, PUS1, PYCR2, PYGM, PYY, QSOX2, RAB10, RAB27A, RAB27B, RAB31, RAB3GAP1, RAB5C, RALBP1, RASAL2, RBM28, RCL1, RCN1, RCN3, REEP6, RETN, RFTN1, RGS12, RHEB, RHOB, RNASE2, RNASE4, RNF14, RNF149, ROBO2, ROR2, RRBP1, RRP1, RSL1D1, S100A12, S100A8, S100A9, S100P, SAR1A, SBNO1, SCAMP3, SCARB1, SCG2, SCGN, SCIN, SCN7A, SCRN1, SDC2, SDF2, SDHB, SDHC, SELENBP1, SEPTIN10, SERINC5, SERPINB5, SERPINB6, SERPIND1, SERPINE1, SERPINH1, SET, SF3B1, SF3B5, SFRP1, SHMT1, SHMT2, SIAE, SIGLEC1, SIL1, SKIC3, SLC16A3, SLC1A4, SLC1A5, SLC25A20, SLC26A2, SLC26A3, SLC2A1, SLC2A3, SLC38A5, SLC39A10, SLC3A2, SLC44A4, SLC4A2, SLC4A4, SLC5A6, SLC6A6, SLC75A1, SLC7A1, SLC7A5, SMARCA2, SMPD3, SMURF2, SNX33, SOD1, SPARC, SPG7, SPINT2, SPON2, SPTBN1, SQLE, SQOR, SQSTM1, SRGAP2, SRPRB, SRPX, SRRM2, SSR2, ST3GAL4, ST6GALNAC1, ST6GALNAC6, STAB1, STARD10, STAT1, STAT2, STEAP3, STRIP1, STRN3, SUCLG2, SULF1, SULF2, SULT1A1, SULT1B1, SUMF1, SURF1, SYTL2, TACC1, TACSTD2, TAP2, TAPBP, TARS3, TELO2, TFF3, TFRC, TGFB1, THBS1, THBS2, THNSL1, THOC7, THSD4, TIMM8A, TJP3, TMEM181, TMEM219, TMEM33, TMEM35A, TMEM63A, TMEM63B, TMEM68, TMOD3, TMT1A, TNC, TNFAIP2, TNFSF10, TNFSF13, TOMM70, TOP2A, TOR1A, TOR1AIP1, TPBG, TPD52, TPPP3, TPSAB1, TPSB2, TRIM2, TRIP13, TRMT1, TRPM4, TRRAP, TSC2, TSC22D1, TSKU, TSN, TSTD1, TTC38, TTYH3, UAP1, UBAP2L, UBE3B, UBQLN2, UCHL1, UCK2, UGDH, UGP2, UGT1A1, UGT1A10, UGT2A3, UGT2B17, UNC5B, UPB1, UQCRB, UQCRC1, UQCRC2, UQCRFS1, UQCRH, URB2, UTP18, UTP20, UTP4, UTP6, UXS1, VASN, VIL1, VILL, VIM, VKORC1L1, VPS13C, VSIG2, VSNL1, VWA2, WDR12, WDR43, WDR74, WNT2B, WRNIP1, YIPF2, YME1L1, YRDC, ZDHHC20, ZDHHC5, ZG16, ZMPSTE24, ZW10
Column: mmc6.xlsx-Tissue_EV-Table_S5_Differential_analysis_result_of_tissue_EVs_related_Figure_2

Genes (514): ABCB6, ABCE1, ABHD14B, ABI1, ACAA1, ACSL1, ACSL4, ACSM2A, ACTN1, ACTR10, ACTR3, ADAM10, ADH1A, ADH1B, ADH4, ADH5, AGR3, AGRN, AHCYL1, AHCYL2, AHSA1, AKAP13, AKR7A3, ALDH1L1, ALDH1L2, ALDH9A1, ALDOA, ALDOB, AMPD2, ANKFY1, ANKRD44, ANO6, ANP32A, ANP32B, ANXA1, ANXA3, AOC1, APMAP, APOA4, APOA5, APRT, ARCN1, ARF1, ARF3, ARF5, ARG1, ARHGAP45, ARHGDIA, ARPC3, ASS1, ATG3, ATP6V1A, ATRN, AZU1, BHMT, BID, BOLA2, BPIFB1, BRCC3, BSG, BTF3L4, C1QBP, C1RL, CALD1, CALM1, CALML3, CALR, CAND1, CAPZB, CAT, CAVIN2, CBR1, CBS, CBX3, CCAR1, CCT2, CCT3, CCT5, CCT7, CD109, CD163L1, CD46, CD63, CDA, CDC37, CDC42, CDHR2, CFP, CHMP6, CILP, CLTA, CLTB, CMPK1, CNDP1, CNDP2, CNN2, CNP, CNPY4, COL14A1, COL1A1, COPA, COPB2, COPE, COPG1, COPG2, COPS2, COPS4, COPS6, COPS7B, COPS8, COPZ1, CPA3, CPNE1, CPNE3, CPS1, CRELD2, CSNK2B, CTSB, CTTN, CXCL12, CYB5A, CYFIP1, CYRIB, DBI, DCTN1, DCTN2, DCTN3, DCTN4, DCXR, DDB1, DDI2, DDX39B, DIAPH1, DNAJA1, DNAJA2, DPP4, DSTN, DYNC1H1, DYNLL1, EEF1A1, EEF1D, EEF1G, EFNB1, EFTUD2, EHD1, EHD2, EHD3, EIF3A, EIF3B, EIF3D, EIF3E, EIF3F, EIF3H, EIF3I, EIF3J, EIF3L, EIF4A1, EIF4B, EIF4G1, EIF4G2, EIF5, EIF5B, EIF6, ELANE, ELOB, ELOC, EMILIN2, ENO1, ENO3, EPHX1, EPS15, EPS15L1, EPS8L1, ERBIN, ERLIN2, F11R, F5, FABP1, FASN, FERMT3, FH, FKBP8, FLNA, FLNC, FTCD, FTL, G3BP1, G6PD, GALK1, GAPDH, GDI2, GLIPR2, GLO1, GLRX, GNA13, GNAQ, GNG5, GNL1, GNPTAB, GOT1, GP1BB, GPX1, GSR, GSTO1, GSTP1, GYG1, GYS1, GYS2, H1-2, H1-3, H1-4, H2AZ1, H2AZ2, H2BC12, H4C1, HDAC1, HDGF, HEBP1, HECTD3, HEXB, HLA-A, HMGB1, HMGB2, HNRNPC, HNRNPK, HNRNPL, HNRNPU, HNRNPUL2, HPRT1, HSP90AA1, HSPB1, HUWE1, IARS1, IDH2, IGF1R, IGFBP1, IGFBP2, IKBIP, ILF2, ILF3, ILK, IQGAP2, ITGA1, ITGA6, ITGAM, ITGB1, ITGB2, ITGB3, KHK, KIF2A, KPNA4, KPNB1, KRT13, KTN1, LASP1, LDHA, LDHB, LDLR, LGALS4, LGALS9, LIMS1, LRBA, LRRC57, LRRFIP1, LSP1, LTBP2, LTF, MACF1, MAN1B1, MAN2A2, MAP2K2, MAPK1, MAT1A, MATN2, MBL2, MDH1, MFGE8, MGP, MMP9, MOB1A, MOB1B, MPO, MPP1, MPST, MTHFD1, MTPN, MVP, MYCT1, MYG1, MYH11, MYH9, MYL6, MYLK, MYO18A, NADK2, NAMPT, NAP1L1, NAP1L4, NAPRT, NBEAL2, NES, NIBAN1, NNMT, NPM1, NRDC, NSF, NUCB1, NUCLEOLIN, NUDT5, P3H1, PACSIN2, PADI4, PALM3, PARK7, PARVB, PBLD, PDCD10, PDIA4, PDLIM1, PDLIM7, PDXP, PEBP1, PFN1, PGM1, PIGK, PIP4K2A, PKLR, PLEKHF2, PLEKHO2, PLIN3, PLPBP, PPM1A, PPM1G, PPP1CA, PPP1R12A, PPP2R1A, PPP6C, PPP6R3, PRDX5, PRKAR1A, PRKAR2A, PRMT5, PRTN3, PSMA3, PSMA4, PSMA5, PSMA6, PSMA7, PSMB1, PSMB2, PSMB6, PSMB7, PSMB8, PSMB9, PSMC1, PSMC5, PSMC6, PSMD1, PSMD11, PSMD12, PSMD13, PSMD2, PSMD3, PSMD4, PSMD5, PSMD6, PSME1, PTGES3, PTMA, PTPN6, PTPRA, PTTG1IP, PXDN, RAB1A, RAB2B, RAB35, RAB3GAP1, RAC1, RAC2, RALA, RALY, RANGAP1, RAP1A, RAP1B, RAP2B, RBP4, RDH16, RFTN1, RHOA, RHOG, RO60, RP2, RPL10, RPL13, RPL14, RPL15, RPL21, RPL26, RPL28, RPL5, RPL7, RPL7A, RPLP0, RPLP1, RPLP2, RPS11, RPS15A, RPS16, RPS17, RPS18, RPS20, RPSA, RRAS, RUVBL1, RUVBL2, S100A11, S100A8, S100A9, SAA4, SELENBP1, SELENOP, SERPINA11, SERPINA5, SERPINB1, SET, SETSIP, SF3B1, SF3B3, SH3BGRL3, SHMT1, SIGLEC9, SKP1, SLC25A6, SLC2A3, SLC44A1, SLC44A2, SLK, SNAP29, SNAPIN, SNX9, SORD, SORT1, SPAG9, SPTB, SPTBN1, SRC, SRI, SRP14, ST13, STEAP3, STK4, STX4, STXBP2, STXBP3, SULT1A1, SULT2A1, SUOX, SYNE2, TAGLN, TAGLN2, TALDO1, TIMM50, TJP2, TKFC, TKT, TMED10, TMEM109, TMSB4X, TMX1, TOP1, TPD52L2, TPI1, TPM2, TPM3, TPM4, TPP2, TSC22D4, TST, TTLL12, TUBA4A, TUBB2A, TUBB6, TXN, TXNL1, TYMP, TYROBP, UBE2L3, UBE2O, UBE2V1, UGP2, UGT2B4, UGT8, UNC13D, UPB1, USO1, USP47, USP5, USP7, VAMP8, VASP, VAT1, VIM, VPS35, WASHC4, WASHC5, WBP2, XPO1, XRCC6, YWHAE, YWHAG, YWHAH, ZC3HAV1, ZW10, ZYX
Column: mmc7.xlsx-Plasma_EV-Table_S6_Differential_analysis_result_of_tissue_EVs_related_Figure_S2

Paper: PMC12147850
